Paper: PMC11753621
Source: Rummagene, which extracts columns of genes from supplementary tables. Genes are given as human symbols even where the study used another organism, and not in the table's order.

Column: nihms-2044631.nxml-Table_2-Gene
Genes (34): OTC, PNPO, PSAT1, ALDH7A1, TPP1, GAMT, CBS, TH, ARG1, DHFR, FOLR1, CPS1, PMM2, ALDH4A1, GLDC, CYP27A1, DDC, ALPL, SLC46A1, ABCD1, SLC2A1, HMGCS2, CAD, PTS, BTD, HMGCL, PHGDH, MTHFR, MTHFS, PAH, PSPH, CYP27B1, GATM, PLPBP

Column: NIHMS2044631-supplement-1.xlsx-Tabelle1-Unnamed_1
Genes (251): SUMF1, ALG2, DDC, SORCS3, HSPE1, MTHFR, PGAP2, PARS2, GRIK2, RARS2, CHKA, DNM1, COX6B1, MMUT, SLC46A1, CERS1, GRIN2A, VPS16, PEX3, PAH, PRUNE1, PPT1, FIG4, PEX11B, GABRG2, SLC25A22, GUF1, PLPBP, CTSF, PEX2, UGP2, HEXA, CYB5R3, CAD, EOGT, FARS2, GLRA1, FCSK, ADAR, PEX1, HCFC1, CHMP3, SLC1A2, SDHAF1, ASS1, HEXB, NDUFAF8, DALRD3, MOGS, POMT1, GOSR2, PEX12, SLC6A3, PSAP, MDH1, ARFGEF2, LAMP2, GABRD, ALG3, PMM2, SLC6A8, MGAT2, ST3GAL3, NAGA, PGAP1, AP3B2, MOCS2, MFSD8, PLCB1, GLDC, CPS1, POLG, ABCD1, PNPO, CHMP2B, PEX6, KCTD7, PEX14, CLN5, GRIN2B, SLC28A1, SCARB2, EPM2A, GPAA1, MOCS1, ALG14, GRIA4, PEX13, KIF5A, MMAA, ALDH5A1, CARS2, PIGM, ASNS, GATM, PEX5, COQ6, ALG13, SERAC1, RNASEH2B, MMADHC, CBS, COQ2, TBC1D24, GRIN2D, ATP13A2, DNAJC5, SLC25A42, ALPL, MLYCD, COQ4, TWNK, PEX19, TH, THAP11, HMGCL, NEU1, GAA, ALG1, ARG1, LIPT2, CYP27A1, COX15, TRAPPC12, GAMT, SYNJ1, PSAT1, NPC1, CLN3, MDH2, PSPH, GRN, MMAB, SLC1A4, MMACHC, ALG8, DPAGT1, BSCL2, PCCB, SLC25A10, PHGDH, BCKDHB, GLUD1, PIGT, CYP27B1, CLN6, CTSA, SAMHD1, PTS, PC, HYKK, LMBRD1, ALG11, GPHN, SUOX, HMGCS2, CTSD, BOLA3, ATP7A, ADSL, BTD, OSTC, PEX16, ABAT, GRIA3, PEX10, DPEP1, ALDH4A1, TIMM50, BCKDHA, QDPR, ALDH7A1, PIGW, PIGA, AARS1, PTCD3, TRAK1, PIGO, MRM2, MTHFS, LTC4S, SDHD, POMT2, SLC19A3, PLA2G6, TPP1, CLN8, PDHX, UGT1A1, VARS2, SLC38A3, COX8A, NAPB, RNASEH2C, CPT1C, QARS1, GLRA2, NHLRC1, GLS, PIGU, AFG2A, UGDH, PIGS, COX11, FDXR, PIGQ, AIMP2, ALG6, ST3GAL5, CRLS1, GLB1, GET3, NPC2, HLCS, CTNS, MT-ATP6, STXBP1, FH, GRIN1, GCH1, PEX26, ACAT1, SLC25A46, PANK2, NARS2, IFIH1, ZFYVE26, ZNF143, SLC2A1, TREX1, CERS2, SLC6A1, GLUL, RNASEH2A, ASAH1, ATAD1, PCCA, GLRB, LRPPRC, PIGC, YIF1B, FOLR1, FAR1, DBT, PDHA1, SV2A, OTC, DHFR, OGDHL, ABCD4, AMT
